Paper: PMC11240861
Gene lists read by software from the paper's tables and supplementary files (Rummagene). Names were converted to human gene symbols, whatever the organism studied; row order is not kept.

Column: mmr-30-03-13278.nxml-Table_I-Genes
Genes (5): ADHFE1 TP53 MTHFR APC KRAS
